Paper: PMC10798041
Gene lists read by software from the paper's tables and supplementary files (Rummagene). Names were converted to human gene symbols, whatever the organism studied; row order is not kept.

Column: DataSheet_1.pdf-11-Antibody
Genes (18): NCAM1, CD38, CXCR3, CD24, CD27, IL3RA, CD14, CD19, CCR6, TIGIT, CD4, CXCR5, CCR7, ENTPD1, IL7R, CD8A, CCR4, SDC1
